Paper: PMC4633016
Gene lists read by software from the paper's tables and supplementary files (Rummagene). Names were converted to human gene symbols, whatever the organism studied; row order is not kept.

Column: v1.xml-Table_3-Gene_symbol
Genes (39): ABCG2 ADAMTS8 ARL5A ASAH2B C11orf24 C19orf12 CEP41 COL27A1 COLGALT2 DLG5 DUSP4 DUSP6 EGR1 ENC1 FADS1 FEZF2 GSPT2 KCNMB4 LHX6 MACROH2A1 MSRB2 NAA15 NPEPPS NRXN3 PDLIM7 PRORP PTEN QDPR RAD51D RNF175 SCYL3 STRBP TMEM41B TRIM33 TSPAN5 WRAP73 WSB1 ZNF281 ZYG11B

Column: v1.xml-Table_5a-Gene_symbol
Genes (12): CCNA2 CCND1 DAAM1 EGFR FZD1 LEF1 PAX6 PIK3R2 PLAUR PTEN SP1 WNT7B

Column: v1.xml-Table_5b-Gene_symbol
Genes (7): CCND1 H4C8 NOTCH1 RBBP8 RBPJ RING1 TP63

Column: v1.xml-Table_5c-Gene_symbol
Genes (7): ADCY1 CCND1 EGFR EGR1 ELK1 LEF1 NR4A2

Column: v1.xml-Table_5d-Gene_symbol
Genes (8): CAPN10 CAPN9 CLU EGFR PRKACG PTPN11 SHC1 UBA1
